Gene lists read by software from the paper's tables and supplementary files (Rummagene). Names were converted to human gene symbols, whatever the organism studied; row order is not kept.

Genes (10): DDIT3, FOXM1, IKZF1, KDM1A, MYC, PPARGC1A, PTGER2, S100A6, TBX2, ZNF217
Column: main.pdf-0-Gene_name

Paper: PMC10362296
